Gene lists read by software from the paper's tables and supplementary files (Rummagene). Names were converted to human gene symbols, whatever the organism studied; row order is not kept.

Genes (26): ALDOC, C1QBP, CCNB1, CETN2, EIF3B, ERCC1, FKBP8, GAGE2B, GAGE2D, H2AC4, HNRNPAB, HNRNPD, HNRNPF, HSPA5, HSPA8, KPNB1, LMNA, MARCKSL1, NACA, NUCLEOLIN, SCAND1, SERBP1, TAF15, TCEA1, TUBA1B, ZYX
Column: main.nxml--Gene
Caption: found 27 reliable identifications of C-terminally modified peptides from a variety of nascent proteins (**Table 1**)  Peptides modified with C-terminal OPPaLMNAHIST1H2ABERCC1ALDOCHSPA5HSPA8CCNB1NCLTCEA1CETN2MARCKSL1HNRNPFEIF3BSCAND1TUBA1BC1QBPGAGE2BNACAHNRNPDFKBP8KPNB1ZYXSERBP1TAF15HNRNPABGAGE2D

Genes (57): ABCF1, DDX3X, DENR, EIF1B, EIF2B3, EIF2D, EIF2S1, EIF2S2, EIF2S3, EIF3A, EIF3C, EIF3E, EIF3H, EIF3I, EIF3J, EIF3L, EIF4B, EIF5B, EIF6, FAU, PABPC1, RBM4, RPL10, RPL12, RPL13, RPL13A, RPL14, RPL15, RPL17, RPL18, RPL18A, RPL21, RPL28, RPL3, RPL34, RPL35, RPL35A, RPL37A, RPL5, RPL6, RPL7, RPL7A, RPLP1, RPLP2, RPS11, RPS16, RPS17, RPS19, RPS2, RPS20, RPS25, RPS26, RPS3, RPS3A, RPS7, RPS9, RPSA
Column: mmc6.xlsx-Translational_initiation-Unnamed_2
Caption: Supplemental Table S6

Genes (21): CLNS1A, DDX42, HNRNPA1, IK, PLRG1, PPIH, PQBP1, PRPF19, PRPF31, RBMX, SF3A1, SF3B2, SF3B4, SF3B6, SFPQ, SLU7, SNRPD2, SNRPD3, SNRPE, SNW1, TGS1
Column: mmc6.xlsx-mRNA_splicing_via_spliceosome-Unnamed_2
Caption: Supplemental Table S6

Genes (14): ATP5PB, ATP5PD, ATP5PO, COX4I1, COX5A, COX6B1, COX7A2L, CYC1, NDUFA10, NDUFB10, NDUFS2, NDUFS6, SDHA, UQCRH
Column: mmc6.xlsx-Oxidative_phosphorylation-Unnamed_2
Caption: Supplemental Table S6

Genes (204): ACTA2, ACTB, AGPAT1, AHNAK, AHSG, ALB, ALDOA, ANXA1, ANXA2, ARG1, ARHGDIA, ARL6IP4, ATP5F1A, AZGP1, BCLAF1, BLMH, C11orf98, CACHD1, CALML5, CANX, CASP14, CAT, CCT3, CFL1, CKB, CLIC1, CLTB, CNBP, COL1A1, COX17, CRKL, CSTA, CSTB, CTSD, CTTN, CYCS, DCD, DDOST, DSC1, DSG1, DSP, DUT, EEF1A1, EEF1B2, EEF1G, EIF3B, EIF3J, EIF4B, EIF4G1, EIF5A, EIF6, ENO1, FABP5, FAU, FLG, FLG2, GAGE7, GAPDH, GLRX3, GSTP1, H2AC4, H2BC12, HBA1, HBE1, HBG1, HBZ, HNRNPA2B1, HNRNPK, HNRNPM, HNRNPU, HRNR, HSP90AA1, HSP90AB1, HSP90B1, HSPA1A, HSPA5, HSPA6, HSPA8, HSPA9, HSPB1, HSPD1, JUP, KLK14, KPLCE, KPRP, KRT1, KRT10, KRT14, KRT16, KRT17, KRT2, KRT5, KRT6A, KRT6C, KRT71, KRT74, KRT77, KRT78, KRT8, KRT9, LASP1, LDHA, LDHB, LGALS1, LUC7L2, MAP4, MAPK1IP1L, MARCKSL1, MDH2, MIF, MT2A, MTPN, NASP, NPM1, NUCLEOLIN, NUDC, P4HB, PA2G4, PAGE1, PAICS, PARK7, PC, PCBP1, PDIA3, PEBP1, PFN1, PGAM2, PGK1, PIP, PNISR, PPIA, PRDX1, PRDX2, PRDX6, PRP4K, PSMB6, PTMA, RANBP1, RNPS1, RPL13, RPL18, RPL26, RPL27A, RPL29, RPL31, RPL32, RPL36, RPL7A, RPL9, RPS11, RPS12, RPS28, RTN4, S100A11, S100A7, S100A8, S100A9, SELENOF, SERBP1, SERPINB12, SF3B1, SFN, SH3BGRL3, SHROOM3, SLC1A5, SLC25A5, SNAP23, SOD1, SPRR2E, SQSTM1, SRRM1, SRSF11, SRSF2, STIP1, SUMO3, TAGLN2, TALDO1, TBCA, TCHP, TCOF1, TGM3, THRAP3, TMPO, TPI1, TPM3, TRIM28, TUBA1B, TUBB, TUBB4B, TXN, TXNDC5, U2AF2, UBB, UBE2L3, UFM1, URM1, VIM, YBX1, YBX3, YWHAB, YWHAE, YWHAZ, ZC3H18, ZRANB2
Column: mmc4.xlsx-Peptides_PBS-treated_sample-Unnamed_2
Caption: Supplemental Table S4

Genes (65): AFDN, ALDOC, ATP5F1A, BAG6, C1QBP, CALU, CCNB1, CCT5, CDH9, CETN2, CLIC1, CSDE1, CSMD1, DDX6, EEF1A1, EIF3B, ERCC1, FKBP8, GAGE2B, GAGE2D, GRIA3, H2AC4, HNRNPAB, HNRNPD, HNRNPF, HSP90B1, HSPA5, HSPA8, IQGAP2, JMY, KMT2D, KPNB1, KRT9, LMNA, MARCKSL1, MORC4, MRFAP1L1, MTREX, NACA, NUCLEOLIN, P4HB, PDLIM7, PHC1, PJA2, PSAP, RANBP2, RASSF7, RNPEP, RPL18, RTN3, SALL2, SCAND1, SCFD1, SERBP1, SPEN, SUMO1, TAF15, TCEA1, TGOLN2, TUBA1B, TUBB, U2AF2, VCPIP1, YWHAQ, ZYX
Column: mmc4.xlsx-Peptides_with_C-terminal_mods-Unnamed_2
Caption: Supplemental Table S4

Genes (1905): AAAS, AAMP, AARS1, AARS2, AASDHPPT, ABCE1, ABCF1, ABCF2, ABHD14B, ACAA1, ACACA, ACADM, ACADVL, ACAT1, ACAT2, ACBD3, ACLY, ACO1, ACO2, ACOT13, ACOT7, ACP1, ACSL3, ACSM3, ACSS2, ACTC1, ACTG1, ACTL6A, ACTN1, ACTN4, ACTR1A, ACTR2, ACTR3, ACY1, ADD1, ADH5, ADK, ADRM1, ADSL, ADSS2, AFDN, AFG3L2, AGK, AGPAT1, AGPS, AHCY, AHCYL1, AHNAK, AHSA1, AIFM1, AIMP1, AIMP2, AIP, AK1, AK2, AKR1A1, AKR1C1, AKR7A2, ALAS1, ALDH16A1, ALDH18A1, ALDH1A1, ALDH1A2, ALDH1B1, ALDH2, ALDH4A1, ALDH9A1, ALDOC, ANAPC7, ANK1, ANKHD1, ANKRD17, ANLN, ANP32A, ANP32B, ANP32E, ANXA1, ANXA11, ANXA2, ANXA5, ANXA7, AP1B1, AP1G1, AP2A1, AP2B1, AP2M1, AP2S1, APEH, APEX1, API5, APLP2, APOB, APOBR, APOE, APRT, ARCN1, ARF3, ARF4, ARF5, ARFGAP2, ARFIP1, ARHGAP18, ARHGDIA, ARHGEF1, ARID1A, ARID3A, ARIH1, ARL1, ARL6IP6, ARL8B, ARMC1, ARMC6, ARPC1B, ARPC2, ARPC3, ARPC4, ARRB1, ASF1B, ASH2L, ASNS, ASPH, ASPSCR1, ATAD3A, ATAD3B, ATF6B, ATG3, ATG4B, ATIC, ATL2, ATL3, ATP1A1, ATP1B3, ATP2A2, ATP2A3, ATP2B1, ATP2B4, ATP5F1A, ATP5F1B, ATP5F1C, ATP5MF, ATP5MK, ATP5PB, ATP5PD, ATP5PO, ATP6AP1, ATP6V0A1, ATP6V0D1, ATP6V1A, ATP6V1B2, ATP6V1C1, ATP6V1E1, ATP6V1F, ATP6V1G1, ATP6V1H, ATXN10, ATXN2L, BAG2, BAG3, BAG6, BANF1, BAX, BAZ2A, BCAT1, BCCIP, BCOR, BID, BKGD, BLMH, BLVRA, BLVRB, BOLA2, BOP1, BPNT1, BROX, BSDC1, BSG, BTF3, BUB3, BZW1, BZW2, C1QBP, C9orf78, CA8, CAB39, CACYBP, CAD, CALB1, CALCOCO2, CALR, CALU, CAND1, CANX, CAP1, CAPG, CAPN1, CAPN2, CAPNS1, CAPRIN1, CAPZA1, CAPZA2, CAPZB, CARHSP1, CARM1, CARS1, CAST, CAT, CAVIN1, CAVIN2, CBFA2T3, CBFB, CBR1, CBX3, CBX5, CCAR1, CCAR2, CCDC124, CCDC47, CCDC6, CCNA2, CCNB1, CCNDBP1, CCT2, CCT3, CCT4, CCT5, CCT6A, CCT7, CCT8, CD2AP, CD63, CD81, CDC37, CDC42, CDC45, CDC50A, CDC5L, CDC73, CDCA2, CDK1, CDK11B, CDK2, CDK5, CDK5RAP3, CDK6, CDKN1B, CDS2, CDT1, CDV3, CELF1, CENPC, CENPF, CENPU, CEP170, CEP85, CFAP298, CFL1, CHCHD2, CHCHD3, CHCHD4, CHD4, CHERP, CHMP4B, CHORDC1, CHP1, CIAO1, CIAPIN1, CISD1, CISD2, CKAP5, CKB, CLCC1, CLIC1, CLIC2, CLIC4, CLNS1A, CLPX, CLTB, CLTC, CLUH, CMBL, CMPK1, CNBP, CNDP2, CNN2, CNOT10, CNOT3, CNPY2, COA4, COASY, COLGALT1, COLGALT2, COMT, COPA, COPB1, COPB2, COPE, COPG1, COPG2, COPS2, COPS3, COPS4, COPS5, COPS6, COPS7B, COPZ1, CORO1B, CORO1C, CORO7, COTL1, COX4I1, COX5A, COX5B, COX6B1, COX7A2L, COXFA4, CPNE1, CPNE3, CPOX, CPSF3, CPSF6, CPSF7, CREB3L2, CRK, CRKL, CRYZ, CS, CSDE1, CSE1L, CSK, CSNK2A1, CSNK2B, CSRP1, CSTB, CSTF2, CSTF2T, CSTF3, CT45A10, CTCFL, CTH, CTNNA1, CTNNB1, CTNND1, CTPS1, CTSB, CTSC, CTSD, CTSZ, CTTN, CTU2, CUL1, CUL4B, CUTA, CUX1, CXXC5, CYC1, CYCS, CYP51A1, CYRIB, CZIB, DAB2, DAD1, DAP3, DARS1, DARS2, DAZAP1, DBN1, DBNL, DCAF7, DCK, DCPH1, DCPS, DCTN1, DCTN2, DCTPP1, DCXR, DDB1, DDI2, DDOST, DDT, DDX1, DDX17, DDX19A, DDX21, DDX24, DDX39A, DDX39B, DDX3X, DDX42, DDX5, DDX6, DECR1, DEK, DENR, DFFA, DHCR24, DHCR7, DHX15, DHX30, DHX38, DHX9, DIAPH1, DIP2B, DIS3, DKC1, DLAT, DLD, DLGAP4, DLGAP5, DLST, DNAAF5, DNAJA1, DNAJA2, DNAJA3, DNAJB1, DNAJB6, DNAJC11, DNAJC2, DNAJC7, DNAJC8, DNAJC9, DNM1L, DNM2, DNMT1, DNPH1, DOHH, DPF2, DPH5, DPM1, DPP3, DR1, DRG1, DSTN, DUT, DYNC1H1, DYNC1I2, DYNC1LI1, DYNLT1, EBNA1BP2, EBP, ECH1, ECHS1, ECI1, ECI2, ECM1, ECPAS, EDARADD, EDC3, EDC4, EDF1, EEF1B2, EEF1D, EEF1E1, EEF1G, EEF2, EFHD2, EFTUD2, EHBP1L1, EHD1, EHD2, EHMT2, EID1, EIF1, EIF1AY, EIF1B, EIF2A, EIF2B1, EIF2B2, EIF2B3, EIF2B4, EIF2B5, EIF2D, EIF2S1, EIF2S2, EIF2S3, EIF3A, EIF3B, EIF3C, EIF3D, EIF3E, EIF3F, EIF3G, EIF3H, EIF3I, EIF3J, EIF3K, EIF3L, EIF3M, EIF4A1, EIF4A3, EIF4B, EIF4E, EIF4G1, EIF4G2, EIF4H, EIF5, EIF5B, EIF6, ELAC2, ELAVL1, ELF1, ELOB, ELOC, ELOVL1, ELOVL5, ELP1, ELP2, EMC1, EMD, EML4, ENO2, ENSA, ENY2, EPB41, EPB41L2, EPHX2, EPRS1, EPS15, EPS15L1, ERAP1, ERCC2, ERH, ERLIN2, ERO1A, ERP29, ERP44, ESD, ESS2, ESYT1, ESYT2, ETF1, ETFA, ETFB, EWSR1, EXOC2, EXOSC3, EXOSC8, EXOSC9, EZR, F11R, FADS1, FAF1, FAF2, FAH, FAHD2A, FAM114A2, FAM50A, FANCI, FARSA, FARSB, FASN, FASTKD4, FAU, FDFT1, FDPS, FDXR, FECH, FEN1, FERMT3, FH, FHL3, FHOD1, FIP1L1, FKBP1A, FKBP4, FKBP5, FKBP8, FLNA, FLNB, FLNC, FLOT1, FNTA, FOXK1, FSCN1, FTH1, FTL, FUBP1, FUBP3, FUS, FXR1, G3BP1, G3BP2, G6PD, GABPA, GAGE2A, GAGE7, GALE, GALK1, GALK2, GALM, GALNT2, GANAB, GAPVD1, GART, GATA1, GATAD2A, GATAD2B, GATD3, GCLM, GCN1, GDI1, GDI2, GEMIN5, GET3, GFM1, GFPT1, GFUS, GGA1, GGA2, GGCT, GHITM, GIGYF2, GLB1, GLO1, GLOD4, GLRX3, GLRX5, GLS, GLUD1, GLUL, GMFB, GMNN, GMPS, GNAI3, GNAS, GNB1, GNB2, GNL3, GNPDA1, GOLGA2, GOLPH3, GORASP2, GOT1, GOT2, GPD2, GPI, GPKOW, GPS1, GRB2, GRHPR, GRSF1, GRWD1, GSE1, GSPT1, GSR, GSS, GSTO1, GSTP1, GTF2I, GTF3C3, GTF3C5, GTPBP4, GTSF1, GUSB, H1-10, H1-2, H1-5, H2AC4, H2AZ1, H2BC12, H3-3A, H3C1, H4C1, HACD3, HADH, HADHA, HADHB, HARS1, HAT1, HAX1, HBA1, HBE1, HBG1, HBS1L, HCCS, HCFC1, HCLS1, HDAC1, HDAC2, HDDC2, HDGF, HDGFL2, HDLBP, HEMGN, HEXA, HEXB, HGH1, HGS, HIBADH, HINT1, HK1, HK2, HM13, HMBS, HMGB1, HMGB2, HMGB3, HMGCS1, HMMR, HMOX2, HNRNPA0, HNRNPA1, HNRNPA2B1, HNRNPA3, HNRNPAB, HNRNPC, HNRNPD, HNRNPDL, HNRNPF, HNRNPH1, HNRNPH3, HNRNPK, HNRNPL, HNRNPLL, HNRNPM, HNRNPR, HNRNPU, HNRNPUL1, HNRNPUL2, HOOK3, HP1BP3, HPCAL1, HPRT1, HSD17B10, HSD17B11, HSD17B4, HSP90B1, HSPA14, HSPA1L, HSPA4, HSPA4L, HSPA9, HSPB1, HSPBP1, HSPD1, HSPG2, HSPH1, HTATSF1, HUWE1, HYOU1, HYPK, IARS1, IARS2, ICAM1, IDE, IDH1, IDH2, IDH3A, IDI1, IER2, IER5, IFITM1, IFT25, IGBP1, IGF2BP1, IGF2BP2, IGF2BP3, IGF2R, IK, ILF2, ILF3, ILKAP, IMMT, IMPA1, IMPDH1, IMPDH2, IPO11, IPO4, IPO5, IPO7, IPO9, IQGAP1, IQGAP2, IRF2BP2, IRF3, IRGQ, ISOC1, ISOC2, ISYNA1, ITGB1, ITM2B, IWS1, JPT2, JUNB, JUND, KARS1, KAT7, KDM1A, KDM3B, KHDRBS1, KHSRP, KIF11, KIF2A, KIF2C, KIF5B, KIFC1, KLC1, KPNA2, KPNA3, KPNA4, KPNA6, KPNB1, KRT18, KRT19, KTN1, LAMP2, LAMTOR1, LAP3, LARP1, LARP4, LARS1, LASP1, LBR, LCP1, LDHA, LDHB, LETM1, LGALS1, LIG1, LIMS1, LMAN1, LMAN2, LMNA, LMNB1, LMNB2, LOC102724594, LONP1, LRBA, LRIF1, LRPPRC, LRRC47, LRRC59, LRRFIP1, LRWD1, LSM12, LSM14A, LSM14B, LSM2, LSM7, LSS, LTA4H, LTV1, LUC7L3, LYAR, LYN, LYPLA1, LYPLAL1, LZIC, M6PR, MACF1, MAGEA1, MAGEA9, MAGEB2, MAGEC1, MAGEC2, MAGED1, MAGED2, MAGOH, MAP1A, MAP1B, MAP2K1, MAP4, MAP7D1, MAPK1, MAPK14, MAPRE1, MAPRE2, MARCKSL1, MAT2A, MAT2B, MATR3, MAVS, MBNL1, MBOAT7, MCAM, MCL1, MCM2, MCM3, MCM4, MCM5, MCM6, MCM7, MCTS1, MDC1, MDH1, MDH2, MED15, METAP2, METTL13, MFAP1, MIA3, MICOS13, MIF, MKRN1, MLEC, MLH1, MMS19, MOGS, MORF4L1, MORF4L2, MPDU1, MPP1, MPST, MRI1, MRPL1, MRPL12, MRPL28, MRPL37, MRPL39, MRPS18B, MRPS22, MRPS27, MRPS30, MSH2, MSH6, MSN, MT-CO2, MTA2, MTCH2, MTDH, MTHFD1, MTHFD1L, MTHFR, MTPN, MTREX, MTX1, MVD, MYH10, MYH9, MYL12B, MYL4, MYL6, NAA10, NAA15, NAA50, NAB2, NACA, NAE1, NAF1, NAMPT, NANS, NAP1L1, NAP1L4, NAPA, NAPG, NAPRT, NARS1, NASP, NAV1, NAXE, NBR1, NCAPD2, NCAPG, NCAPH, NCBP1, NCOA4, NCSTN, NDC80, NDE1, NDFIP1, NDUFA10, NDUFA5, NDUFA8, NDUFB10, NDUFB9, NDUFS1, NDUFS2, NDUFS3, NDUFS6, NDUFS8, NDUFV1, NDUFV2, NECAP2, NEDD4, NELFB, NELFCD, NELFE, NFE2, NFE2L1, NGLY1, NHERF1, NHLRC2, NIBAN1, NIBAN2, NIT2, NLE1, NMD3, NME1, NME2, NMI, NMT1, NNT, NOB1, NOLC1, NOMO3, NONO, NOP14, NOP53, NOSIP, NPC1, NPEPPS, NPLOC4, NPM1, NQO1, NQO2, NRAS, NRBP1, NRDC, NSDHL, NSF, NSFL1C, NSUN2, NTMT1, NUBP1, NUBP2, NUCB1, NUCB2, NUCKS1, NUCLEOLIN, NUDC, NUDCD1, NUDCD2, NUDT4, NUDT5, NUMA1, NUP153, NUP155, NUP210, NUP214, NUP37, NUP43, NUP50, NUP62, NUP88, NUP93, NUSAP1, NUTF2, OAT, OCIAD1, OGA, OGDH, OGFR, OGT, OLA1, OPA1, OPLAH, OSBP, OSGEP, OTUB1, OTUD5, OTUD6B, OXCT1, OXSR1, P4HA1, P4HB, PA2G4, PABPC1, PABPC4, PABPN1, PACSIN2, PAFAH1B1, PAFAH1B2, PAFAH1B3, PAGE5, PAICS, PAIP1, PAK2, PAPSS1, PARK7, PARP1, PBK, PCBP1, PCBP2, PCBP3, PCCB, PCID2, PCK2, PCM1, PCMT1, PCNA, PCNT, PCYT2, PDAP1, PDCD4, PDCD5, PDCD6, PDCD6IP, PDE4DIP, PDHA1, PDHB, PDIA3, PDIA4, PDIA6, PDLIM1, PDLIM5, PDLIM7, PDS5A, PDXK, PEBP1, PEX19, PFAS, PFDN2, PFDN5, PFKL, PFKP, PGAM1, PGD, PGK1, PGLS, PGM2, PGM3, PGP, PGRMC1, PGRMC2, PHB1, PHF6, PHGDH, PHPT1, PICALM, PIGS, PIH1D1, PIN1, PIP4K2A, PITHD1, PITPNA, PITPNB, PJA2, PKLR, PKM, PLAA, PLCD1, PLD3, PLIN3, PLRG1, PLS1, PMF1, PMPCA, PMPCB, PNISR, PNP, PNPT1, POLA2, POLD2, POLE3, POLR1C, POLR2B, POLR2H, POMP, POR, PPA1, PPA2, PPAT, PPIB, PPID, PPIE, PPIF, PPIH, PPIL2, PPIL4, PPM1B, PPM1F, PPM1G, PPME1, PPP1CC, PPP1R12A, PPP1R14B, PPP1R7, PPP1R8, PPP2CA, PPP2CB, PPP2R1A, PPP2R1B, PPP2R2A, PPP2R5D, PPP4C, PPP4R1, PPP5C, PPP6C, PPP6R3, PQBP1, PRAME, PRC1, PRDX1, PRDX2, PRDX3, PRDX4, PRDX5, PRDX6, PREB, PREP, PREPL, PRKAB1, PRKACA, PRKAR1A, PRKAR2A, PRKAR2B, PRKCB, PRKCI, PRKCSH, PRKDC, PRMT1, PRMT3, PRMT5, PRPF19, PRPF31, PRPF4, PRPF40A, PRPF6, PRPF8, PRPS1, PRPS2, PRRC2A, PRRC2C, PSAP, PSAT1, PSIP1, PSMA1, PSMA2, PSMA3, PSMA4, PSMA5, PSMA6, PSMA7, PSMB1, PSMB2, PSMB3, PSMB4, PSMB5, PSMB6, PSMB7, PSMC1, PSMC2, PSMC3, PSMC4, PSMC5, PSMC6, PSMD1, PSMD10, PSMD11, PSMD12, PSMD13, PSMD14, PSMD2, PSMD3, PSMD4, PSMD5, PSMD6, PSMD7, PSMD8, PSMD9, PSME1, PSME2, PSME3, PSME3IP1, PSMF1, PSMG1, PSPC1, PTBP1, PTCD3, PTGES3, PTMS, PTPA, PTPN1, PTPN11, PTPN23, PTPRC, PTRH2, PTTG1IP, PUF60, PUM1, PUS1, PUS7, PWWP2A, PXN, PYCARD, PYCR1, PYCR2, QKI, QNG1, QPRT, RAB10, RAB11B, RAB13, RAB14, RAB1A, RAB1B, RAB27A, RAB2A, RAB35, RAB3GAP1, RAB5C, RAB6A, RAB7A, RABL6, RAC1, RACK1, RAD21, RAD23A, RAD23B, RAD50, RAE1, RAN, RANBP1, RANBP3, RANBP9, RANGAP1, RAP1B, RAP2B, RAP2C, RARS1, RAVER1, RBBP4, RBBP6, RBBP7, RBM12, RBM17, RBM27, RBM28, RBM3, RBM33, RBM34, RBM39, RBM4, RBM42, RBM8A, RBMX, RBX1, RCC1, RCC2, RCOR1, RCSD1, RDH11, RDH13, RDX, RELA, RER1, REXO2, RFC1, RFC2, RFC4, RFWD3, RHOA, RHOC, RHOG, RHOT2, RHOXF2, RIC8A, RMDN3, RNF114, RNF126, RNF181, RNF214, RNH1, RNMT, RNPEP, RO60, RPA1, RPA2, RPA3, RPAP1, RPAP3, RPL10, RPL10A, RPL11, RPL12, RPL13, RPL13A, RPL14, RPL15, RPL17, RPL18, RPL18A, RPL21, RPL22, RPL23, RPL28, RPL3, RPL30, RPL34, RPL35, RPL35A, RPL36, RPL36A, RPL37A, RPL38, RPL4, RPL5, RPL6, RPL7, RPL7A, RPL8, RPL9, RPLP0, RPLP1, RPLP2, RPN1, RPN2, RPP30, RPRD1B, RPS11, RPS12, RPS14, RPS15A, RPS16, RPS17, RPS19, RPS2, RPS20, RPS21, RPS23, RPS25, RPS26, RPS27, RPS27A, RPS27L, RPS28, RPS3, RPS3A, RPS4X, RPS5, RPS6, RPS6KA3, RPS7, RPS8, RPS9, RPSA, RRM1, RRM2, RTCA, RTCB, RTN3, RTN4, RTRAF, RUVBL1, RUVBL2, S100A11, S100P, SAAL1, SACM1L, SAE1, SAFB, SAFB2, SAMM50, SAMSN1, SAP30BP, SAR1A, SARNP, SART1, SART3, SBDS, SCAF11, SCAF8, SCAMP3, SCAND1, SCARB1, SCFD1, SCP2, SDCBP, SDE2, SDF4, SDHA, SDHB, SEC13, SEC22B, SEC23B, SEC24C, SEC31A, SEC61A1, SEC61B, SEC63, SEH1L, SEL1L, SELENBP1, SEPHS1, SEPTIN11, SEPTIN7, SEPTIN9, SERBP1, SERPINB1, SERPINB6, SERPINB9, SERPINH1, SESN2, SET, SF1, SF3A1, SF3A2, SF3A3, SF3B1, SF3B2, SF3B3, SF3B4, SF3B6, SFPQ, SFXN1, SGTA, SH3BGRL3, SH3GL1, SH3GLB1, SHMT2, SIN3A, SIRT1, SKIC8, SKP1, SLAIN2, SLC12A2, SLC16A1, SLC1A4, SLC1A5, SLC25A1, SLC25A10, SLC25A11, SLC25A12, SLC25A13, SLC25A21, SLC25A22, SLC25A24, SLC25A3, SLC25A4, SLC25A5, SLC25A6, SLC27A2, SLC29A1, SLC2A1, SLC2A3, SLC35F2, SLC38A1, SLC38A2, SLC39A14, SLC3A2, SLC4A1AP, SLC4A2, SLC7A5, SLIRP, SLK, SLTM, SLU7, SMAD2, SMAP2, SMARCA4, SMARCA5, SMARCAD1, SMARCB1, SMARCC1, SMC1A, SMC2, SMC4, SMCHD1, SMG9, SMNDC1, SMS, SNAP23, SNAP29, SND1, SNRNP200, SNRNP40, SNRPD2, SNRPD3, SNRPE, SNW1, SNX1, SNX12, SNX2, SNX3, SNX5, SNX6, SNX9, SOD1, SOD2, SON, SORD, SORT1, SP1, SP100, SPAG5, SPAG9, SPART, SPAST, SPC24, SPCS2, SPN, SPNS1, SPTA1, SPTBN1, SPTLC1, SQSTM1, SREBF2, SRI, SRM, SRP14, SRP54, SRP68, SRP72, SRP9, SRPK1, SRPRA, SRPRB, SRRM2, SRRT, SRSF1, SRSF11, SRSF2, SRSF3, SSB, SSR1, SSR4, SSRP1, ST13, STAG2, STAM, STAT1, STAT3, STAT5A, STAT5B, STAU1, STIM1, STIP1, STK26, STMN1, STOM, STOML2, STRAP, STT3A, STT3B, STUB1, STX3, STX7, STXBP2, SUCLA2, SUCLG1, SUCLG2, SUGT1, SUMO1, SUPT5H, SUPT6H, SURF4, SYAP1, SYF2, SYNCRIP, TACC1, TACC3, TADA3, TAF11, TAF15, TAF7, TAGLN2, TALDO1, TARDBP, TARS1, TAX1BP1, TBCA, TBCB, TBCD, TBCE, TBL1XR1, TBL2, TCEA1, TCERG1, TCF12, TCOF1, TCP1, TECR, TELO2, TERF2IP, TES, TFAM, TFG, TFPI, TFR2, TFRC, TGM2, TGOLN2, TGS1, THOP1, THUMPD1, THUMPD3, TIA1, TIMM17A, TIMM17B, TIMM23, TIMM44, TIMM50, TIMP1, TIPRL, TJP1, TK1, TKT, TLN1, TM9SF2, TM9SF3, TMBIM1, TMED10, TMEM209, TMEM33, TMF1, TMOD1, TMOD3, TMPO, TMSB10, TMSB4X, TMUB1, TMX1, TMX2, TNPO1, TNPO2, TNPO3, TOM1, TOMM20, TOMM22, TOMM34, TOMM40, TOMM70, TOP1, TOP2A, TOR1AIP1, TP53BP1, TPD52L2, TPI1, TPM3, TPM4, TPMT, TPP2, TPR, TPT1, TPX2, TRAFD1, TRAP1, TRAPPC12, TRIM11, TRIM24, TRIM25, TRIM28, TRIM44, TRIP13, TRIP6, TRMT1, TRMT10C, TRMT112, TRMT1L, TRMT2A, TRPV2, TSC22D4, TSEN15, TSFM, TSG101, TSLIG3B, TSN, TSNAX, TSPYL1, TSR1, TTC1, TTC27, TTC4, TTLL12, TUBA1A, TUBA1C, TUBA4A, TUBAL3, TUBB2B, TUBB3, TUBB4B, TUBB6, TUBB8, TUBG1, TUFM, TWF2, TXLNA, TXLNG, TXNDC17, TXNDC5, TXNIP, TXNL1, TXNRD1, TXNRD2, TYMS, U2AF2, U2SURP, UAP1, UBA1, UBA2, UBA5, UBA6, UBAC1, UBAP2, UBAP2L, UBE2D3, UBE2I, UBE2K, UBE2L3, UBE2M, UBE2N, UBE2O, UBE2S, UBE2V1, UBE3A, UBE4B, UBL7, UBQLN1, UBR4, UBXN1, UBXN7, UCHL3, UCHL5, UFC1, UFD1, UFL1, UFM1, UGGT1, UGP2, UMPS, UNC13D, UNC45A, UPF1, UPF3B, UQCRC1, UQCRC2, UQCRFS1, UQCRH, UROD, USO1, USP10, USP11, USP14, USP15, USP19, USP47, USP48, USP5, USP7, UTP14A, VAPA, VAPB, VARS1, VASP, VAT1, VBP1, VCL, VCP, VDAC1, VDAC2, VDAC3, VIM, VMP1, VPS26A, VPS28, VPS29, VPS35, VPS51, VTA1, WAPL, WARS1, WASF2, WASHC2A, WDR1, WDR12, WDR4, WDR44, WDR77, WNK1, WRAP53, XIAP, XPNPEP1, XPO1, XPO5, XPO7, XPOT, XRCC5, XRCC6, YARS1, YBX3, YKT6, YOD1, YTHDC1, YTHDF2, YTHDF3, YWHAB, YWHAE, YWHAG, YWHAH, YWHAQ, ZC3H15, ZC3H18, ZC3HAV1, ZC3HC1, ZCCHC8, ZEB2, ZFR, ZFYVE19, ZMPSTE24, ZMYND8, ZNF184, ZNF207, ZNF274, ZNF428, ZNF595, ZNF609, ZNF622, ZNF768, ZNF845, ZNHIT6, ZNRD2, ZPR1, ZRANB2, ZW10, ZWINT, ZYX
Column: mmc5.xlsx-1915_filtered_hits-Unnamed_2
Caption: Supplemental Table S5

Genes (517): AAAS, AAMP, AASDHPPT, ABCF1, ABCF2, ACAT2, ACSL3, ACTG1, ACY1, ADSL, AGPAT1, AGPS, AIMP1, ALAS1, ALDH16A1, ALDH9A1, ANAPC7, ANLN, AP1B1, API5, APOE, ARHGEF1, ARMC1, ARPC1B, ARPC2, ARPC3, ASNS, ASPSCR1, ATAD3B, ATF6B, ATG4B, ATL3, ATP2B1, ATP5MK, ATP5PB, ATP5PD, ATP5PO, ATP6V1B2, ATP6V1E1, ATP6V1F, ATXN2L, BAG3, BAG6, BLVRA, BOLA2, BPNT1, BSDC1, BSG, BTF3, BZW1, CA8, CALCOCO2, CAPG, CAPNS1, CAPRIN1, CAPZB, CBR1, CBX3, CCNA2, CCNDBP1, CDC42, CDC45, CDK2, CDK5RAP3, CDT1, CENPU, CHCHD2, CHCHD3, CHCHD4, CHP1, CIAPIN1, CISD1, CISD2, CLIC4, CLNS1A, CLTB, COA4, COPS2, COPS6, COPZ1, CORO7, COX4I1, COX5A, COX6B1, COX7A2L, CPSF7, CSDE1, CSNK2A1, CSRP1, CSTF2T, CSTF3, CTH, CTNND1, CTPS1, CTSB, CTSD, CUL4B, CYC1, DAP3, DAZAP1, DCPS, DCTN2, DCTPP1, DDX1, DDX19A, DDX21, DDX24, DDX3X, DDX42, DECR1, DEK, DENR, DFFA, DHCR7, DLGAP4, DLGAP5, DNAJB1, DNAJC8, DNAJC9, DNPH1, DOHH, DPH5, DYNC1LI1, DYNLT1, ECI2, EDARADD, EDC3, EDF1, EEF1D, EEF1G, EIF1B, EIF2B3, EIF2D, EIF2S1, EIF2S2, EIF2S3, EIF3A, EIF3C, EIF3E, EIF3H, EIF3I, EIF3J, EIF3L, EIF4B, EIF5B, EIF6, ELOB, ELOC, EMC1, EMD, ENO2, EPB41, EPB41L2, EPS15L1, ERH, ERO1A, ESD, EXOSC8, FADS1, FAM114A2, FAM50A, FARSB, FASTKD4, FAU, FDPS, FHOD1, FKBP1A, FLNA, FLOT1, FNTA, FXR1, GAGE2A, GAGE7, GALE, GALNT2, GART, GATAD2A, GFUS, GGA1, GGA2, GHITM, GLOD4, GLRX3, GLUD1, GLUL, GMNN, GNPDA1, GOLPH3, GORASP2, GRSF1, GRWD1, GSPT1, GTPBP4, GTSF1, GUSB, H1-2, H1-5, H2AC4, H2BC12, H3-3A, H4C1, HBA1, HBG1, HBS1L, HDAC1, HDGFL2, HDLBP, HGH1, HGS, HINT1, HMGB1, HMMR, HNRNPA1, HNRNPDL, HNRNPUL1, HSD17B11, HSPA14, HSPA1L, HSPG2, IDH1, IDH2, IGBP1, IGF2BP2, IK, IMPA1, IPO11, IPO4, IRGQ, ISYNA1, KAT7, KHDRBS1, KHSRP, KRT18, KRT19, LBR, LIG1, LMAN1, LRWD1, LTA4H, LTV1, M6PR, MAGEA9, MAGEB2, MAGED1, MAP2K1, MAVS, MED15, METAP2, METTL13, MIF, MKRN1, MRI1, MRPL1, MRPL12, MRPS18B, MRPS30, MTCH2, MVD, MYL4, MYL6, NACA, NAPG, NAXE, NCAPD2, NCAPH, NCOA4, NDUFA10, NDUFB10, NDUFS2, NDUFS6, NELFE, NME1, NME2, NMI, NMT1, NOB1, NOLC1, NOMO3, NONO, NOP53, NPM1, NQO2, NSDHL, NUBP2, NUCB1, NUDCD2, NUP88, NUSAP1, OGFR, OPLAH, OSGEP, OTUD5, OXCT1, PABPC1, PACSIN2, PAFAH1B3, PAGE5, PAPSS1, PCID2, PDAP1, PDCD5, PDLIM1, PDLIM5, PDXK, PEBP1, PFDN5, PFKL, PGLS, PGP, PLRG1, PLS1, PMF1, PMPCA, POLA2, POLD2, POMP, POR, PPIB, PPID, PPIH, PPIL4, PPP1R14B, PPP1R7, PPP2R5D, PPP5C, PPP6C, PQBP1, PRKACA, PRKCB, PRMT3, PRPF19, PRPF31, PRPS1, PSIP1, PSMB2, PSMB7, PSMC4, PSMD10, PSMD8, PSME1, PTGES3, PTMS, PTPN11, PWWP2A, PYCARD, PYCR1, QKI, RAB1B, RAB5C, RAD50, RBBP7, RBM27, RBM34, RBM4, RBM42, RBMX, RBX1, RDH11, RDH13, RFC1, RFC2, RFWD3, RHOA, RIC8A, RNF114, RNF126, RNF181, RNF214, RO60, RPA1, RPAP1, RPL10, RPL12, RPL13, RPL13A, RPL14, RPL15, RPL17, RPL18, RPL18A, RPL21, RPL28, RPL3, RPL34, RPL35, RPL35A, RPL37A, RPL5, RPL6, RPL7, RPL7A, RPLP1, RPLP2, RPS11, RPS16, RPS17, RPS19, RPS2, RPS20, RPS25, RPS26, RPS27L, RPS3, RPS3A, RPS7, RPS9, RPSA, RRM2, RTRAF, RUVBL2, S100A11, SAE1, SAFB2, SBDS, SCAND1, SCARB1, SDHA, SEC23B, SEC61B, SEH1L, SEPTIN9, SERBP1, SESN2, SET, SF3A1, SF3B2, SF3B4, SF3B6, SFPQ, SGTA, SLC25A11, SLC27A2, SLC35F2, SLC7A5, SLU7, SMC1A, SNRPD2, SNRPD3, SNRPE, SNW1, SNX3, SNX5, SNX6, SORT1, SP100, SPAG5, SPN, SREBF2, SRP14, SRP54, SRPK1, ST13, STAT5A, STT3A, STT3B, STXBP2, SUCLA2, SUCLG1, SUGT1, TAF11, TAF15, TAF7, TBCB, TBCD, TCEA1, TES, TFPI, TGS1, TIA1, TIPRL, TMPO, TMX1, TOMM20, TOR1AIP1, TPT1, TRMT10C, TSEN15, TSFM, TTC1, TUBB3, TUBB4B, TUBB8, TWF2, TXLNA, TXLNG, TXNDC5, UBAP2L, UBE2D3, UBXN1, UCHL3, UFC1, UFD1, UPF1, UQCRH, USP11, USP48, USP7, UTP14A, VAT1, VIM, VMP1, VPS28, VPS51, WASF2, WRAP53, XPNPEP1, YBX3, ZC3HAV1, ZC3HC1, ZCCHC8, ZFYVE19, ZNF207, ZNF274, ZNHIT6, ZNRD2, ZWINT, ZYX
Column: mmc5.xlsx-519_downregulated_by_MLN128-Unnamed_2
Caption: Supplemental Table S5

Genes (84): ACACA, ACSM3, ANK1, ANXA5, ARF4, ARFIP1, ASF1B, ATP2B4, BCOR, CARM1, CAVIN1, CEP170, DIAPH1, DLST, DNAAF5, EBNA1BP2, EHD1, ELP1, EML4, EXOC2, EXOSC3, FAF2, FAHD2A, FECH, GABPA, GALK2, GLB1, GNL3, GPD2, H3C1, HEXA, HM13, HNRNPAB, HTATSF1, HUWE1, ICAM1, IER2, JUNB, KDM3B, KPNA6, LMNB2, LUC7L3, MAP1A, MOGS, MYH10, NAB2, NBR1, NCSTN, NDUFS3, NUP210, NUP43, OGA, PDHA1, PLAA, PPIF, PTCD3, QNG1, RABL6, RAP2C, RBM33, RHOC, SDE2, SLC25A24, SLK, SMAD2, SMARCB1, SMNDC1, SRRT, STAM, STAT1, TELO2, TFG, TIMM23, TMPO, TRIM44, TSPYL1, UBXN7, UFL1, YKT6, YTHDF3, ZMYND8, ZNF609, ZNF768, ZNF845
Column: mmc5.xlsx-84_upregulated_by_MLN128-Unnamed_2
Caption: Supplemental Table S5

Paper: PMC9971285 (part 1 of 3)
